Gene lists read by software from the paper's tables and supplementary files (Rummagene). Names were converted to human gene symbols, whatever the organism studied; row order is not kept.

Genes (499): RB1, CAPN1, H4C12, PACSIN3, C3, CDK9, ZNF572, GPAM, NEIL1, SLC25A11, DCC, PCBP1, IFIT1, TUBB4A, GAS2L3, MAP1B, SDR39U1, EIF4A2, LGALS9, HIC2, TRIM24, SRM, SLC25A4, GATA1, PRPF31, ACP1, HLA-DQA1, CUL1, TDRD7, ANK1, CCND1, MKX, DCLRE1B, PLXNB1, RAB30, CRABP2, PROCR, SUPT5H, GLRX2, ACTA2, IFNLR1, RBP7, CAPNS1, FLNA, DLC1, HES1, H4C5, ADGRB2, KLHL3, HDAC6, MRPL11, MECOM, DUSP9, CRY1, EIF2AK2, PLG, EHMT1, MRPL3, KDM4B, RGS6, TRAF2, GCSH, RAB33B, CENPE, PTPRD, EPHA1, CLTC, POLH, ZNF320, LRRC3B, SHROOM4, SYT14, AKR7L, RELA, PTPRF, PRKCB, NMT1, LRRC55, FGF1, PTPRR, PYGM, PAXIP1, LDLRAP1, H4C16, PLEKHA6, CSF1, H3C10, RBMS3, HBA2, NUF2, DOCK6, MAP2K5, FGG, TUBA3D, DDX3X, PPP2R1A, RANBP6, F7, ATP1A3, PDE11A, UGP2, MTOR, CAMK2D, TCF21, CD81, PGR, SOX9, ADSS1, UNC5C, VIM, IGFBP3, GRM1, APCS, ITGAM, MYOM1, THADA, RHOA, GUCY1B1, NEBL, DLG4, ZNF548, H2BC3, TOX, PTEN, ACAT1, THRA, HNRNPH2, LCMT1, RBM46, MDFIC, MMEL1, ASMT, TRIM9, DDX39B, SPON2, CTLA4, PPARG, PDXP, LGALS1, ACE, IL21R, DLX5, MAPK1, FGFR3, RPRD1B, CASP1, SLFNL1, TTC14, BTNL3, RNF111, ITGA4, COPE, CSF3, AP5B1, THBS2, EPS15L1, UQCRFS1, ETV6, CARM1, NCS1, AMT, FMNL3, SIRT3, CCL7, CST6, PRUNE2, TNR, CNOT9, NCKAP1L, RPS6KA3, KMT2C, ECT2L, CDKN2C, CR1, NGFR, LDB2, H2BC5, SYK, RXRA, PRLR, ELOB, RYR2, CPB2, DOT1L, NSD1, RECQL, PLEK, DPYSL3, NFE2L2, EIF1AX, TUBB2A, USH1C, H2AJ, SLIT2, FOXA1, PTPN11, EEF1G, GUCA1A, SNX17, OXSM, USP5, ANXA6, VHL, PIK3CA, CHN2, ATXN1, CTSD, H4C11, TOPBP1, CDK6, SNAP29, THRB, TP53, CAND1, APLP1, E2F5, PRELID1, INPP4A, ATP4A, SETBP1, PACSIN1, KDM5C, EGR3, KRT5, PSMB3, RABGAP1L, LHX6, TF, TGFBI, SNRNP200, RALYL, MGAT1, MZF1, RHCG, CFL1, MAGIX, H4C13, COL22A1, FGF9, ITGB1, CD300C, MKI67, PTBP2, CALM1, SNRPN, MNDA, TEAD2, NME3, BMAL1, TTK, TNFSF18, PPIP5K2, ADCY5, H2BC9, EPHB2, RNF7, ECHDC3, BAX, H3C2, ZSCAN16, ITPR2, CDK4, POLM, CLASP1, GGA2, ABCB1, PTP4A1, ZEB2, IL18R1, TUBB2B, LCAT, RBP4, SMG7, SNRPD3, CSNK1G1, TBK1, KIF1A, PBRM1, PCDH15, FKBP14, ZNF658, CTSL, MAP2K1, ESYT2, HSD17B10, PPFIA3, PCDHB13, NONO, PLEKHH2, RGPD3, JPH2, BACH2, CABP1, MASP1, KIAA0586, POR, ATP7A, H2AC8, TAF4B, CCT3, PPP3CA, KRAS, TH, TBL1XR1, TICAM1, AMY2A, ENPP6, SH3GLB2, CDH1, WRN, SOX6, BRAF, STK24, IRF3, IL6ST, CYP2A6, NDST3, ETS2, SMC1A, KIT, GRIA2, SETD2, SSBP1, DNAJC6, FHL5, MOB1B, ANKLE2, SPEG, SUMO3, APOC1, HRAS, VCL, TIGD1, BCOR, ZIC1, CACNA1B, CIAO1, FLT1, CTCFL, DDC, UNC79, H2AC12, TSG101, ZNF777, FBXW7, GABPA, PARD3, EP300, HDAC3, CDK2, CENPA, POTEE, CREBBP, RAC1, ALOX15B, H3C8, RBBP7, H3C3, SALL3, AHSA1, ATP1A2, UBE2E2, FDX1, HDAC1, KDR, STIM1, ACVR1B, SOCS5, F11R, HASPIN, ACACA, RNF41, AIFM3, TRPV1, NRAS, UVSSA, GNAI3, SERPINB3, SOS1, CAMK1, PECR, FLNB, GRB2, H2BC13, HGFAC, PCBD2, MASP2, ERBIN, FKBP5, SMURF2, C2, KCNA3, KIFC1, ZNF98, ARHGAP32, SRP9, SYT7, POLI, SELE, WDR75, ITFG1, CACNA1E, RTL5, LDB1, ANKRD30B, NOTCH1, RPS6KB1, DOCK8, H3C13, PUM1, DNM2, PTPN1, TMPRSS11E, TP53I3, SH3GL1, CUL5, EEF1A1, COL3A1, OXSR1, ADAM19, CNTN2, AMY1A, CRPPA, INHBA, ANOS1, SDC3, S100A2, PIK3R1, PIWIL2, CR1L, PTK2B, AXIN1, DPP4, CASP7, KEAP1, SMARCC2, FBXO44, SMAD4, ACOT4, SLC25A5, PCDHA4, ACLY, CEP164, ING2, PLK2, SORL1, PLEKHH1, NEDD8, MYO10, CTPS1, ITGB2, GPT2, RORC, AOC1, EPHB1, NCF1, S100A14, S100A3, RBP2, GOLGA2, DPP6, ZNF484, ZNF664, KPNB1, CBL, TXNL4A, STARD5, LILRB2, DCN, DDX19A, MATN3, PARP1, COLEC11, IQUB, HDAC8, POTEF, CDK8, H3C6, MLST8, CFH, TRAP1, IL13RA2, ABCB6, SMAD3, SPOP, SLC12A2, CASP6, CLTCL1, AMY1C, EGFR, ZNF443, PSAP, CFHR3, MDGA2, DUSP8, ITGA1, MCF2, PCDHB8, KCNH5
Column: 13073_2016_393_MOESM3_ESM.xlsx-Table_S2-Table_S2_All_residues_of_their_classes_of_the_identified_3D_clusters; 13073_2016_393_MOESM2_ESM.xlsx-Table_S1-Unnamed_1

Genes (498): TEAD2, IRF3, PACSIN1, POLM, MAP2K1, GRIA2, NONO, BTNL3, SELE, MASP2, H2BC5, DPP6, CCND1, PLK2, SYT7, LDLRAP1, IFNLR1, PCDHA4, H2AC12, IL6ST, CEP164, PTBP2, ABCB6, SMAD4, SNAP29, ZEB2, TUBB2A, PCDHB13, ECT2L, GUCY1B1, UVSSA, ATP1A2, LCMT1, MRPL11, ZNF572, KIT, SNRPN, SLC25A11, SORL1, ITFG1, UNC79, APCS, DOCK6, RB1, PLEKHH2, DUSP9, KLHL3, CIAO1, F11R, TRPV1, HLA-DQA1, CFHR3, ITPR2, MATN3, LGALS1, PECR, TRAP1, ACE, CFH, USP5, NEDD8, POLI, CRY1, TNFSF18, ITGB1, CR1, DPYSL3, CTCFL, ACP1, RBMS3, EP300, POTEE, PCDHB8, TDRD7, HRAS, ATP7A, LILRB2, ELOB, TGFBI, COLEC11, CALM1, TUBB2B, SDC3, SOS1, ABCB1, SH3GLB2, AMT, TF, EPHB2, ALOX15B, E2F5, H4C13, CFL1, INPP4A, DLG4, H2BC9, TRIM9, SMAD3, CSF1, RORC, PIK3R1, DDX19A, ENPP6, PTEN, NCF1, KIF1A, WDR75, H2BC3, EIF2AK2, CACNA1B, LDB1, GPT2, NEBL, FLT1, H2AJ, LDB2, VCL, SDR39U1, USH1C, CHN2, CAPNS1, RGS6, EPHB1, SSBP1, RAC1, SNX17, NGFR, MZF1, APLP1, PRKCB, ZNF443, EIF4A2, TBL1XR1, H2AC8, SMC1A, KEAP1, H2BC13, KDM5C, RNF41, CRPPA, H4C11, GPAM, SIRT3, AMY1A, PTPRF, PSMB3, EPHA1, PRELID1, CTLA4, SOX6, DCN, ATXN1, ARHGAP32, MYOM1, ECHDC3, HSD17B10, KRAS, EEF1G, GAS2L3, DDX39B, TRAF2, KMT2C, DCLRE1B, JPH2, PTPRR, SLIT2, DNM2, PLEK, F7, DNAJC6, SALL3, CDK8, CASP7, SHROOM4, HBA2, MDFIC, GLRX2, THBS2, CTSD, MKX, TUBA3D, SYK, FLNA, KCNA3, MDGA2, PRUNE2, STK24, S100A2, TOX, ANKRD30B, EHMT1, HES1, RPRD1B, LHX6, MTOR, POR, ADCY5, SRP9, STIM1, SETD2, NEIL1, PDXP, DUSP8, LCAT, RGPD3, INHBA, CAPN1, RBM46, RBP2, NCKAP1L, FHL5, CD81, SNRNP200, PTK2B, MAP2K5, AIFM3, ANXA6, RBP7, ITGAM, CAMK2D, ETS2, CPB2, CAMK1, SETBP1, RANBP6, MOB1B, COPE, H4C16, NME3, RYR2, PYGM, CSF3, ZIC1, ZNF484, SUMO3, UGP2, EGR3, PDE11A, PCDH15, IL21R, PARD3, FDX1, ANOS1, HGFAC, H3C8, CNOT9, PTPRD, H3C13, MYO10, RELA, DDC, GATA1, ADGRB2, KDR, TP53, CCL7, ING2, GUCA1A, MECOM, RAB33B, VHL, PTPN1, KIAA0586, HDAC6, GOLGA2, PSAP, CR1L, PRLR, AMY2A, H4C12, EIF1AX, CDKN2C, MRPL3, COL3A1, SNRPD3, PRPF31, SPON2, PGR, NCS1, CDK9, TSG101, SLC12A2, SOX9, ADAM19, PPP2R1A, PPFIA3, MAPK1, CASP6, CLTC, KRT5, ANK1, FBXO44, ITGA1, H4C5, NSD1, CUL1, APOC1, RNF111, IGFBP3, MMEL1, FGF1, EPS15L1, KIFC1, MGAT1, ATP4A, CBL, RABGAP1L, RXRA, CREBBP, SRM, IFIT1, THRB, SPEG, EGFR, RPS6KA3, GCSH, CASP1, CLTCL1, TBK1, HDAC3, TTK, CDK6, LRRC55, RECQL, IQUB, ADSS1, KCNH5, TMPRSS11E, TP53I3, OXSM, TOPBP1, PACSIN3, FMNL3, RHOA, GNAI3, FGF9, SMURF2, PARP1, TNR, TTC14, DOT1L, BCOR, AP5B1, MAGIX, FKBP14, HIC2, TCF21, NRAS, PAXIP1, C2, ASMT, ZNF658, PPP3CA, MCF2, CACNA1E, ACOT4, GRB2, PIK3CA, ACACA, AMY1C, BMAL1, DLC1, FGFR3, H3C3, SUPT5H, NFE2L2, ACAT1, CTPS1, H3C6, DCC, CARM1, EEF1A1, CLASP1, CABP1, ATP1A3, DOCK8, PROCR, AKR7L, ZNF98, ZNF664, GGA2, FGG, AOC1, PTPN11, DPP4, BRAF, ZNF548, MLST8, ZNF777, FKBP5, TRIM24, GABPA, PLEKHA6, S100A3, TUBB4A, CCT3, PCBD2, PTP4A1, RNF7, TAF4B, FLNB, PLG, RAB30, ERBIN, POTEF, THRA, PIWIL2, SMARCC2, AHSA1, FBXW7, ZNF320, HDAC1, OXSR1, MASP1, CENPE, TIGD1, UQCRFS1, MNDA, POLH, SLC25A5, CNTN2, TXNL4A, RPS6KB1, C3, HNRNPH2, ACLY, KDM4B, SLFNL1, NMT1, RHCG, CDK2, IL18R1, CD300C, ACTA2, CYP2A6, H3C2, PUM1, UNC5C, CAND1, BACH2, VIM, CENPA, SH3GL1, ACVR1B, SPOP, IL13RA2, SMG7, BAX, TICAM1, H3C10, PPIP5K2, RBP4, PLXNB1, S100A14, TH, MKI67, SLC25A4, RALYL, COL22A1, CRABP2, PCBP1, CTSL, NDST3, GRM1, UBE2E2, ANKLE2, KPNB1, HASPIN, DDX3X, ITGA4, LGALS9, NOTCH1, CSNK1G1, ITGB2, PPARG, NUF2, ESYT2, AXIN1, HDAC8, MAP1B, RTL5, WRN, THADA, STARD5, RBBP7, PBRM1, SERPINB3, CUL5, CDH1, CST6, CDK4, ETV6, SOCS5, ZSCAN16, DLX5, SYT14, LRRC3B, PLEKHH1
Column: 13073_2016_393_MOESM5_ESM.xlsx-Table_S4-Table_S4_The_fraction_of_samples_harboring_3D_clusters_per_gene_breaking_down_by_residue_class; 13073_2016_393_MOESM4_ESM.xlsx-Table_S3-Table_S3_The_numbers_of_3D_cluster_residues_per_gene_breaking_down_by_residue_class

Paper: PMC5260099
